Paper: PMC4632496
Gene lists read by software from the paper's tables and supplementary files (Rummagene). Names were converted to human gene symbols, whatever the organism studied; row order is not kept.

Column: JME150161.nxml--Unnamed_2
Caption: 2. There were 53 differentially expressed proteins and their biochemical information is summarized in **Table 5**  Biochemical information about proteins differentially expressed in the small intestine of pigs exposed to chronic heat stress. P value, indicates the significance of up- or down-regulation of spots according to the t-test through ANOVAHPFKBP4HSPH1HSPA1AHSPA5SKP1HSPB1RBP4ALBAHSGACTN1PEF1MYL9SYNMCFL1PPP1CBCALD1VIL1KRT10ACTC1KRT20CORO1BEZRHMGB1DESPGM2ATP5BNDUFA10STOML2ATP5A1NDUFS3NDUFS1MDH2KHKUQCRC1GRHPRGSTM2PRDX2GSNCASP7TRAF1CDC37ERLIN2YWHAEICATRAPPC10NACA2DCPSRNASEH1MAGOHB
Genes (49): ACTC1, ACTN1, AHSG, ALB, ATP5F1A, ATP5F1B, CALD1, CASP7, CDC37, CFL1, CORO1B, DCPS, DES, ERLIN2, EZR, FKBP4, GRHPR, GSN, GSTM2, HMGB1, HP, HSPA1A, HSPA5, HSPB1, HSPH1, KHK, KRT10, KRT20, MAGOHB, MDH2, MYL9, NACA2, NDUFA10, NDUFS1, NDUFS3, PEF1, PGM2, PPP1CB, PRDX2, RBP4, RNASEH1, SKP1, STOML2, SYNM, TRAF1, TRAPPC10, UQCRC1, VIL1, YWHAE
